Source: Rummagene, which extracts columns of genes from supplementary tables. Genes are given as human symbols even where the study used another organism, and not in the table's order.

Genes (240): ERCC5, SUMO1, SURF1, MAPK9, CSNK2A1, SNAI2, PTPN1, HDAC1, EEF2, SIRT7, MTOR, NLRP3, HSF1, ERCC1, GSR, EIF5A, XRCC5, HSPA1B, APEX1, ERBB2, FOS, GLO1, NOTCH3, CASP2, BCL2L2, ATG5, GH1, TP53BP1, SNAI1, AR, SIRT2, MSRA, NCOR2, EEF1A1, ZFAND2A, PPM1D, PPARA, MMP14, PIK3CB, MTBP, ANK2, ARHGAP1, SLC19A1, INS, CAT, ATR, E2F1, GRN, CDK7, IGFBP2, TGFB1, GDF15, POLG, SHC1, HIF1A, FST, HRAS, MSTN, NUDT1, JAK1, COL3A1, BMAL1, NR3C1, ALB, ITGB1, EPS8, VHL, HDAC2, SLC13A1, RPS6KB1, KL, UCP1, JUND, AKT1, IGF1R, ADAMTS20, MGAT5, ADRA1A, ADCY5, PPARGC1A, PEX5, CAV1, SQSTM1, ACE, BUB3, KCNA3, TGFBR1, GHRH, GCLC, TPP2, SIRT1, NOTCH2, AGTR1, JAK2, UCP3, RAE1, PYCR1, HSPA9, PRKDC, RPA1, NFKBIA, FOXO3, MYC, UCP2, MRPS5, TARDBP, AKT2, ACE2, FXN, RICTOR, SIRT6, CTF1, HTRA2, TYMS, FOXO4, TCF3, TXN, CLU, IGF2, VCP, HTT, CHSY1, CSNK1E, LMNA, BUB1B, MAPK8, BECN1, LMNB1, ERCC4, SOD2, HELLS, RB1, TUBB6, CYB5R3, SDHC, COL1A1, EIF5A2, TOPORS, DUSP10, AKT3, DGKZ, GSK3A, PIK3CA, PRDX1, CISD2, GCLM, PDHB, SIRT3, CEBPB, IL2, PIK3CD, PTEN, PARP1, EEF1E1, TP73, HSPA1A, MXD1, INSR, PAWR, ERCC2, TP53, SMOC2, APOE, HTR1B, VCL, PCMT1, SMOC1, CHRNA7, VEGFA, FBN1, G6PD, CDKN2A, MIF, NOTCH1, BRCA1, IGF1, CDC42, FN1, STUB1, PPP1CA, TELO2, PRKAR2B, NRIP1, DHFR, GHR, RELA, YAP1, TRPV1, GHRHR, GDF11, XPA, GSTA4, ZMPSTE24, FGF21, GSTP1, COQ7, GMFB, CREBBP, SOD1, CLOCK, BLM, NFE2L1, PCK1, NFKB1, RBM38, STAT3, GSK3B, EZH2, PROP1, NOS3, PPARG, SOCS2, XRCC6, SOD3, ATP5PO, PER2, ADRA1B, EFEMP1, MAPK10, HNRNPD, MAPK14, PAPPA, MC4R, MT1E, POU1F1, TP63, FOXO1, TERT, IRS2, PLAU, DMD, PTGS2, GPX4, SIRT4, IKBKB, MSH2, DGAT1, SIGLEC12, IRS1, TOP3B
Column: gkad712_supplemental_file.xlsx-Table_S2-Unnamed_0
Caption: hallmarks of aging and their corresponding nodes on the GO tree is presented in **Supplementary Table S1**  Click here for additional data file

Genes (152): SQSTM1, TP73, ADRA1B, ATG5, IGFBP2, PLAU, UCP1, EFEMP1, AKT2, CAT, NFKB1, TP53, PCK1, PPARG, SHC1, AR, AKT1, ERBB2, FST, PRKDC, IGF1, ADCY5, GHRH, TXN, ARHGAP1, HTRA2, CASP2, CSNK1E, ERCC2, FBN1, INSR, TOPORS, EEF1E1, KL, HELLS, GH1, GSTA4, TERT, MSTN, MC4R, SOD3, SOD2, PAWR, IKBKB, COL1A1, ZMPSTE24, NLRP3, CISD2, TP53BP1, ERCC5, FXN, PPARA, PROP1, TOP3B, PER2, IRS2, CLOCK, JUND, VEGFA, MT1E, CTF1, BUB3, XRCC6, PAPPA, EPS8, CDC42, MIF, RPS6KB1, CEBPB, IRS1, MTBP, MMP14, GSK3A, SOD1, ALB, PIK3CA, CYB5R3, PARP1, ADRA1A, RELA, KCNA3, EIF5A2, GHRHR, PTGS2, APOE, COL3A1, UCP2, PRDX1, HTT, MTOR, GMFB, XRCC5, IL2, NR3C1, SIRT1, ERCC1, GHR, MSH2, HTR1B, RICTOR, PTPN1, RBM38, NOS3, HNRNPD, HSPA1A, STUB1, POLG, IGF1R, TP63, NUDT1, SIRT6, GRN, CDKN2A, COQ7, DGAT1, FN1, SIRT7, BUB1B, PPP1CA, BRCA1, NFKBIA, FGF21, GDF15, MSRA, PTEN, SURF1, MGAT5, TPP2, RAE1, HSPA1B, SOCS2, GPX4, POU1F1, MYC, BECN1, SLC13A1, TRPV1, CHSY1, LMNA, NRIP1, PRKAR2B, SIRT3, G6PD, SIGLEC12, CDK7, PPM1D, BMAL1, ATR, AGTR1, DMD, CAV1, NCOR2
Column: gkad712_supplemental_file.xlsx-Table_S2-Unnamed_3
Caption: hallmarks of aging and their corresponding nodes on the GO tree is presented in **Supplementary Table S1**  Click here for additional data file

Genes (71): VCL, FOXO4, TP53, MTOR, AKT1, CLU, SIRT1, SMOC1, JAK1, FOXO3, ANK2, SLC13A1, GCLM, LMNA, MYC, MAPK10, AKT2, ERCC4, HDAC1, SDHC, GCLC, SOD1, EZH2, UCP2, SOD2, GSK3B, TGFBR1, LMNB1, IRS1, SIRT2, GSK3A, UCP3, SQSTM1, IRS2, IGF1, PIK3CA, JAK2, GDF11, SMOC2, PDHB, ITGB1, IGF1R, PCMT1, PTEN, MSTN, PPARGC1A, SNAI2, TXN, MAPK14, GSR, PIK3CD, SURF1, MAPK9, HDAC2, PRDX1, CYB5R3, SIRT4, TGFB1, STAT5B, MSRA, DUSP10, IGF2, DGKZ, SNAI1, PIK3CB, BLM, EEF1A1, AKT3, FOXO1, MAPK8, INSR
Column: gkad712_supplemental_file.xlsx-Table_S2-Unnamed_6
Caption: hallmarks of aging and their corresponding nodes on the GO tree is presented in **Supplementary Table S1**  Click here for additional data file

Genes (86): ACE2, RPA1, FOXO3, NOTCH3, MTOR, PTEN, CREBBP, YAP1, IGF1R, HRAS, VCP, BUB3, HDAC1, SIRT1, EIF5A, ZFAND2A, MRPS5, HSPA9, ERCC1, CHRNA7, PIK3CA, SQSTM1, VHL, TYMS, AKT2, TELO2, TGFB1, MSTN, XRCC6, INSR, PCK1, MXD1, TUBB6, ATR, AKT3, TXN, SHC1, PCMT1, NOTCH1, GDF11, MAPK9, XPA, PIK3CD, COQ7, STUB1, ADAMTS20, BCL2L2, GSR, HIF1A, PEX5, GSTP1, BLM, FOS, PIK3CB, SUMO1, FXN, SOD2, RICTOR, ATP5PO, TCF3, EPS8, MAPK10, APEX1, DGKZ, TARDBP, HSF1, GLO1, SOD1, FOXO4, AKT1, SLC13A1, SLC19A1, MAPK8, E2F1, HDAC2, SDHC, NOTCH2, INS, PYCR1, MSRA, GSTA4, NFE2L1, EEF2, ACE, FOXO1, DHFR
Column: gkad712_supplemental_file.xlsx-Table_S2-Unnamed_9
Caption: hallmarks of aging and their corresponding nodes on the GO tree is presented in **Supplementary Table S1**  Click here for additional data file

Genes (25): MSTN, UCP1, PPARG, PTEN, HTT, GHRHR, SIRT1, ADRA1A, KL, HSPA1A, PAPPA, GHR, TXN, UCP2, RPS6KB1, INSR, GH1, VEGFA, IGF1R, AGTR1, IRS2, TERT, NFKBIA, SIRT6, AKT1
Column: gkad712.nxml--Gene_symbol
Caption: have consistent results in both gain and loss of function experiments on mammals (Table **2**)  Genes with the most consistent and comprehensive data on mammalian lifespan experimentsCISD2KLPAWRPPARGPTENSIRT6UCP2IKBKB

Genes (8): UCP2, SIRT6, PTEN, PPARG, PAWR, CISD2, IKBKB, KL
Column: gkad712.nxml--Human_gene

Paper: PMC10768108
